Paper: PMC13681433
Gene lists read by software from the paper's tables and supplementary files (Rummagene). Names were converted to human gene symbols, whatever the organism studied; row order is not kept.

Column: v1.xml-2-primer_name
Genes (9): PECAM1, TGFB1, POSTN, GAPDH, SMAD1, PDGFD, ACTA2, FGF2, GRN
